Paper: PMC11663109
Gene lists read by software from the paper's tables and supplementary files (Rummagene). Names were converted to human gene symbols, whatever the organism studied; row order is not kept.

Column: v1.xml-Table_2-Actin_cytoskeleton_organization
Genes (14): ARHGAP17, ACTN2, CTTN, DBNL, ARRB1, CDC42BPA, BCAR1, AGAP2, CORO7, CAPN10, ACTN4, CNN2, CAPZB, ARAP1

Column: v1.xml-Table_2-Unnamed_1
Genes (14): EFS, MYO1B, GSN, FLNC, MICAL1, FLNB, MTSS1, LDB3, PDLIM2, PALLD, MYL9, MYH14, FHL3, DIAPH1

Column: v1.xml-Table_2-Unnamed_2
Genes (12): WDR1, WASHC5, TPM2, RHOT1, PLSCR1, PTK2B, SIPA1L1, TTC17, RTKN, PIP5K1C, PDLIM4, VILL
